Source: Rummagene, which extracts columns of genes from supplementary tables. Genes are given as human symbols even where the study used another organism, and not in the table's order.

Genes (10): CDH2, TPM1, FN1, ZEB1, LDHA, RHOB, NDUFB1, CTNNB1, NDUFA3, COXFA4L2
Column: 41419_2021_3641_MOESM9_ESM.docx-2-Gene
Caption: Japan and specific primers. The sequences of the primers are shown in Supplementary Table **3**  Supplementary Information

Paper: PMC8017009
